Paper: PMC10623817
Source: Rummagene, which extracts columns of genes from supplementary tables. Genes are given as human symbols even where the study used another organism, and not in the table's order.

Column: 12916_2023_3111_MOESM1_ESM.docx-4-Table_S5_Plasma_proteins_associated_with_UPF_intake_n_4_475_a_b
Caption: participants in the MDCS, we excluded those with missing information on covariates (n = 22**1**)  Additional file 1: Table S1. Examples of food products considered in each food category according to the NOVA classification. Table S2. Associations of substituting ultra-processed foods (g/day) with unprocessed or minimally processed foods in relation to incident cardiovascular disease. Table S3. Associations between intake of energy adjusted ultra-processed food ((g/1000 kcal) and cardiovascular disease. Table S4. Sensitivity analysis for associations of ultra-processed food consumption with cardiovascular disease. Table S5. Plasma proteins associated with UPF intake. Table S6. Association between plasma protein and CVD. Fig. S1. Flowchart of participant selection from the Malmö Diet and Cancer Study. Fig. S2. Directed acyclic graph (DAG) derived from previous literature and expert knowledge. Fig. S3. Restricted cubic spline plots to assess association between UPF consumption and CVD. Fig. S4. Association between UPF intake and incident CVD among different subgroups. Table S1. Examples of food products considered in each food category according to the NOVA classification. Table S2. Associations of substituting ultra-processed foods (g/day) with unprocessed or minimally processed foods in relation to incident cardiovascular disease. Table S3. Associations between intake of energy adjusted ultra-processed food ((g/ 1000 kcal) and cardiovascular disease. Table S4. Sensitivity analysis for associations of ultra-processed food consumption with cardiovascular disease. Table S5. Plasma proteins associated with UPF intake. Table S6. Association between plasma protein and CVD. Fig. S1. Flowchart of participant selection from the Malmö Diet and Cancer Study. Fig. S2. Directed acyclic graph (DAG) derived from previous literature and expert knowledge. Fig. S3. Restricted cubic spline plots to assess association between UPF consumption and CVD. Fig. S4. Association between UPF intake and incident CVD among different subgroups. Figure S5. Associations between intake of ultra-processed food proportion and cardiovascular disease
Genes (64): PLAUR CCL2 SIRT2 CD40 SRC VEGFD CXCL16 MB CCL20 IL6 CHI3L1 KLK11 MMP3 CCL3 RNASE3 KLK6 TF ESM1 PTX3 AGRP TNFRSF11B CTSD TNFRSF1A KITLG GAL PRL LEP CXCL6 HGF SPON1 TEK TNFRSF10B PECAM1 TNFRSF1B TNFSF10 FABP4 TNFSF14 IL6R CX3CL1 SELE TNFSF11 MPO SELPLG XPNPEP2 REN IKBKG CXCL1 IL1RN CD40LG MMP12 EGF PAPPA CTSL FAS CSF1 IL18 CCL4 ITGB1BP2 MMP10 RETN MMP7 GDF15 CSTB IL27

Column: 12916_2023_3111_MOESM1_ESM.docx-5-Table_S6_Association_between_plasma_protein_and_CVD_n_4_475_a
Genes (9): TNFRSF1B ESM1 RETN CCL3 HGF CSF1 KITLG TNFRSF1A IL18
